Paper: PMC7432594 (part 1 of 4)
Source: Rummagene, which extracts columns of genes from supplementary tables. Genes are given as human symbols even where the study used another organism, and not in the table's order.

Column: JCSM-11-947-s008.xlsx-Data_S2-Unnamed_1
Caption: predicted to have at least one secreted protein by the Human Protein Atlas27 ( **Data S1**)  Data S1. Genes enconding a predicted secreted protein according to The human Protein Altas (https://www.proteinatlas.org/) Data S2. Secretome genes differentially expressed in 12 tumor types  Click here for additional data file
Genes (2143): A1BG, A2M, A2ML1, ABCG1, ABHD10, ABHD14A, ABHD15, ABI3BP, ACACB, ACAN, ACE, ACHE, ACP2, ACP3, ACP5, ACP6, ACR, ACRBP, ACSF2, ACTL10, ACVR1, ACVR1C, ACVRL1, ACYP1, ACYP2, ADA2, ADAM10, ADAM12, ADAM15, ADAM17, ADAM22, ADAM28, ADAM33, ADAM8, ADAM9, ADAMDEC1, ADAMTS1, ADAMTS10, ADAMTS12, ADAMTS13, ADAMTS14, ADAMTS15, ADAMTS2, ADAMTS3, ADAMTS5, ADAMTS7, ADAMTS8, ADAMTS9, ADAMTSL1, ADAMTSL2, ADAMTSL3, ADAMTSL4, ADAMTSL5, ADCYAP1R1, ADGRA3, ADGRB2, ADGRD1, ADGRE5, ADGRF1, ADGRG1, ADGRG5, ADGRG6, ADGRV1, ADI1, ADIPOQ, ADM, ADM2, ADM5, ADPGK, ADPRS, AEBP1, AFM, AFP, AGA, AGER, AGK, AGPS, AGR2, AGR3, AGRN, AGRP, AGT, AGTPBP1, AGTRAP, AHCYL2, AIG1, AK4, AKAP10, AKR1C1, ALAS2, ALB, ALDH9A1, ALDOA, ALG1, ALKAL1, ALKAL2, ALKBH1, ALKBH5, ALPL, ALPP, AMH, AMPD1, AMTN, AMY1B, AMY1C, AMY2A, AMY2B, ANG, ANGEL1, ANGPT1, ANGPT2, ANGPT4, ANGPTL1, ANGPTL2, ANGPTL4, ANGPTL6, ANGPTL7, ANGPTL8, ANK1, ANKDD1A, ANO7, ANOS1, ANTXR1, AOAH, AOC1, AOC2, AOC3, APBB1, APCDD1, APCS, APLN, APLP2, APOA1, APOA2, APOA4, APOA5, APOC1, APOC2, APOD, APOE, APOF, APOH, APOL1, APOL3, APOM, ARB2A, ARCN1, ARHGAP45, ARHGAP6, ARMC5, ARSB, ARSG, ARSI, ARSL, ART3, ART4, ARTN, ASAH1, ASAH2, ASPN, ATAD5, ATAT1, ATG5, ATMIN, ATP5PB, ATP6AP1, ATP6AP2, AXIN2, AZGP1, AZU1, B2M, B3GALNT1, B3GALNT2, B3GALT4, B3GALT5, B3GALT6, B3GAT3, B3GLCT, B3GNT3, B3GNT4, B3GNT6, B3GNT7, B3GNT8, B3GNT9, B4GALNT1, B4GALNT3, B4GALNT4, B4GALT4, B4GALT5, B4GALT6, B9D1, BACE2, BCAM, BCAP29, BCAR1, BCHE, BGLAP, BGN, BLVRB, BMAL1, BMP1, BMP2, BMP3, BMP4, BMP6, BMP7, BMP8A, BMP8B, BMPER, BNC1, BOC, BOLA1, BPI, BPIFA1, BPIFB1, BPIFB2, BRINP1, BSG, BST1, BTD, BTN2A2, BTN3A1, BTN3A2, BTN3A3, C10orf95, C11orf24, C16orf89, C17orf58, C17orf75, C19orf47, C1GALT1, C1QA, C1QB, C1QC, C1QL1, C1QL4, C1QTNF1, C1QTNF12, C1QTNF2, C1QTNF3, C1QTNF4, C1QTNF5, C1QTNF7, C1R, C1RL, C1S, C1orf159, C1orf198, C1orf54, C2, C22orf15, C2CD2, C2orf69, C2orf92, C3, C4A, C4B, C4BPA, C4BPB, C5, C5orf46, C6, C7, C8A, C9, CA11, CA9, CABLES1, CABP1, CACNA2D1, CACNA2D4, CADM3, CALCRL, CALR, CALU, CAMK2D, CAMP, CANX, CARM1, CARNS1, CARTPT, CASQ1, CASQ2, CATSPERG, CBLN3, CCBE1, CCDC134, CCDC149, CCDC3, CCDC80, CCDC85A, CCDC88B, CCK, CCL11, CCL13, CCL14, CCL15, CCL17, CCL18, CCL19, CCL2, CCL20, CCL21, CCL22, CCL23, CCL24, CCL26, CCL28, CCL3, CCL3L3, CCL4, CCL4L2, CCL5, CCN1, CCN2, CCN4, CCN5, CCNL1, CCNL2, CD14, CD160, CD164, CD177, CD1E, CD2, CD200, CD22, CD24, CD276, CD300A, CD300LF, CD300LG, CD3D, CD4, CD40, CD44, CD48, CD5, CD55, CD59, CD5L, CD6, CD68, CD7, CD79A, CD80, CD86, CD8A, CD8B, CD99, CDC23, CDC45, CDCP1, CDH1, CDH11, CDH13, CDH17, CDH19, CDH23, CDH5, CDHR1, CDHR4, CDHR5, CDKN2A, CDON, CDSN, CEACAM19, CEACAM5, CEACAM7, CEL, CELA2A, CELA2B, CELA3A, CELA3B, CEMIP, CEP89, CERCAM, CERS1, CES1, CES3, CES4A, CFAP68, CFB, CFC1, CFD, CFDP1, CFH, CFHR3, CFI, CFP, CGB5, CGB7, CGB8, CGREF1, CHAD, CHADL, CHEK2, CHGA, CHGB, CHI3L1, CHI3L2, CHIA, CHID1, CHIT1, CHL1, CHN1, CHPF, CHPF2, CHRD, CHRDL1, CHRDL2, CHRNA5, CHST1, CHST10, CHST11, CHST13, CHST4, CHST5, CHST7, CHSY1, CHSY3, CHTF8, CIAO2A, CILP, CILP2, CKLF, CKMT1A, CKMT1B, CLCA1, CLCF1, CLDN15, CLDN7, CLDND1, CLEC11A, CLEC16A, CLEC18B, CLEC2B, CLEC3B, CLGN, CLN5, CLPS, CLPSL1, CLPSL2, CLSTN3, CLU, CMA1, CMPK1, CNDP1, CNOT9, CNPY2, CNPY3, CNPY4, CNTFR, CNTN1, CNTN2, CNTN3, CNTN4, CNTNAP2, CNTNAP3, CNTNAP3B, COCH, COL10A1, COL11A1, COL12A1, COL14A1, COL15A1, COL16A1, COL18A1, COL1A1, COL1A2, COL21A1, COL22A1, COL24A1, COL27A1, COL28A1, COL2A1, COL3A1, COL4A1, COL4A2, COL4A3, COL4A4, COL4A5, COL4A6, COL5A1, COL5A2, COL5A3, COL6A1, COL6A2, COL6A3, COL6A5, COL6A6, COL7A1, COL8A1, COL8A2, COL9A1, COL9A2, COLEC10, COLEC11, COLGALT1, COLGALT2, COLQ, COMP, COPS6, COQ6, CORT, CP, CPA1, CPA2, CPA3, CPA4, CPA6, CPAMD8, CPB1, CPB2, CPE, CPM, CPQ, CPVL, CPXM1, CPXM2, CPZ, CR1L, CREG1, CREG2, CRELD1, CRHBP, CRISP3, CRISPLD2, CRLF1, CRP, CRTAC1, CRTAP, CRY2, CSAD, CSF1, CSF1R, CSF2, CSF2RA, CSF3, CSGALNACT1, CST1, CST2, CST3, CST4, CST6, CST7, CT55, CTBS, CTHRC1, CTLA4, CTRB1, CTRB2, CTRC, CTRL, CTSA, CTSB, CTSC, CTSD, CTSE, CTSF, CTSG, CTSH, CTSK, CTSL, CTSO, CTSS, CTSV, CTSW, CTSZ, CUBN, CUTA, CX3CL1, CXADR, CXCL1, CXCL10, CXCL11, CXCL12, CXCL13, CXCL14, CXCL17, CXCL2, CXCL3, CXCL5, CXCL6, CXCL8, CXCL9, CYB5D2, CYP20A1, CYP21A2, CYP26B1, CYP2A6, CYP2A7, CYP2B6, CYP2C18, CYP2C19, CYP2C8, CYP2C9, CYP2E1, CYP2F1, CYP2J2, CYP2S1, CYP2W1, CYP4F11, CYP4F2, CYTL1, D2HGDH, DAG1, DAZAP2, DBH, DBNL, DCN, DDIAS, DDOST, DDR1, DDR2, DDT, DDX17, DDX28, DEAF1, DEF8, DEFA1, DEFA1B, DEFA3, DEFA4, DEFA5, DEFA6, DEFB1, DEFB124, DEPP1, DHH, DHRS7, DHRS9, DHRSX, DHX29, DHX30, DHX8, DIO2, DIPK2A, DIPK2B, DIXDC1, DKK1, DKK2, DKK3, DKK4, DKKL1, DLG4, DLK1, DLL1, DMBT1, DMKN, DMRTA2, DNAH14, DNAJB11, DNAJC25-GNG10, DNAJC3, DNASE1, DNASE1L1, DNASE1L3, DNASE2, DNASE2B, DPEP1, DPEP2, DPP7, DPT, DSE, DSG2, DUOX1, DYNLT3, E2F5, EBI3, ECHDC1, ECM1, ECM2, ECRG4, EDEM2, EDEM3, EDIL3, EDN1, EDN2, EDN3, EDNRB, EFEMP1, EFEMP2, EFNA1, EFNA2, EFNA4, EGFL6, EGFL7, EGFL8, EGFLAM, EGFR, EHBP1, EHF, EHMT1, EHMT2, EIF2AK1, ELANE, ELAPOR1, ELN, EMC1, EMC10, EMCN, EMID1, EMILIN1, EMILIN2, EMILIN3, ENDOG, ENDOU, ENHO, ENTPD5, ENTPD8, ENTREP2, EOGT, EPCAM, EPDR1, EPGN, EPHA10, EPHA3, EPHA4, EPHA7, EPHB2, EPHB4, EPHX3, EPO, EPS15, EPS8L1, EPYC, ERAP1, ERAP2, ERBB3, ERFE, ERLIN1, ERN1, ERN2, ERO1A, ERO1B, ERP27, ERP29, ERP44, ERV3-1, ESM1, ESRP1, F10, F11, F12, F2R, F2RL3, F5, F7, F8, F9, FABP6, FAM107B, FAM131A, FAM171A1, FAM171B, FAM177A1, FAM180A, FAM20A, FAM20C, FAM78A, FAM9B, FAP, FAS, FAT1, FBLN1, FBLN2, FBLN5, FBLN7, FBN1, FBN2, FCAR, FCGBP, FCGR3A, FCGRT, FCMR, FCN1, FCN2, FCN3, FCRL1, FCRLA, FCRLB, FDCSP, FGA, FGB, FGF10, FGF17, FGF18, FGF19, FGF5, FGF7, FGFBP1, FGFBP2, FGFR1, FGFR2, FGFR3, FGFR4, FGFRL1, FGG, FGL1, FGL2, FHL1, FHOD3, FIBIN, FJX1, FKBP10, FKBP11, FKBP14, FKBP2, FKBP7, FKBP9, FLT1, FLT4, FMO2, FMO3, FMO5, FMOD, FN1, FNDC1, FOCAD, FOLR2, FOLR3, FOXRED2, FPGS, FRAS1, FREM1, FRZB, FST, FSTL1, FSTL3, FSTL4, FUCA1, FUCA2, FURIN, FXN, FXR1, FXYD1, FXYD3, GABBR1, GABRD, GABRG3, GABRP, GAL, GAL3ST1, GAL3ST2, GALC, GALNS, GALNT10, GALNT12, GALNT15, GALNT2, GALNT6, GANAB, GAS1, GAS6, GASK1A, GAST, GATD1, GATD3, GBA1, GBGT1, GC, GCG, GCGR, GCNT7, GCSH, GDF10, GDF11, GDF15, GDF2, GDNF, GFOD2, GFPT2, GFRA2, GGA2, GGH, GGT1, GGT5, GHDC, GHRL, GKN1, GKN2, GLA, GLB1, GLB1L, GLB1L2, GLCE, GLG1, GLIPR1, GLIS3, GLMP, GLS, GLTPD2, GLUD1, GM2A, GNAS, GNLY, GNPTG, GNRH1, GNS, GOLM1, GOT2, GP2, GPC5, GPC6, GPD2, GPER1, GPHA2, GPIHBP1, GPNMB, GPR15LG, GPR162, GPX3, GPX4, GPX7, GREM1, GREM2, GRHL3, GRIA3, GRIA4, GRN, GRP, GSDME, GSG1, GSN, GTPBP10, GUCA2A, GUCA2B, GUSB, GXYLT2, GYPB, GZMA, GZMB, GZMH, GZMK, GZMM, H6PD, HABP2, HACL2, HAMP, HAPLN2, HAPLN3, HAPLN4, HARS2, HCCS, HEATR5A, HEPH, HEXA, HEXB, HGF, HGFAC, HHIP, HHLA2, HIBADH, HIPK1, HJV, HLA-A, HLA-C, HLA-DOA, HLA-DPA1, HLA-DQA1, HLA-DQB1, HLA-DQB2, HMCN1, HMCN2, HMGCL, HP, HPSE, HPSE2, HPX, HRC, HS2ST1, HS3ST1, HS6ST1, HS6ST2, HSD17B11, HSD17B7, HSP90B1, HSPA13, HSPA5, HSPG2, HTATIP2, HTRA1, HTRA3, HYAL1, HYAL2, HYAL3, HYOU1, IBSP, ICAM1, ICAM2, ICAM4, ID1, IDE, IDNK, IDS, IDUA, IER3IP1, IFI27L2, IFI30, IFNAR1, IFNGR1, IFNLR1, IGF1, IGF2, IGFALS, IGFBP2, IGFBP3, IGFBP4, IGFBP5, IGFBP6, IGFBP7, IGFL1, IGFL2, IGFLR1, IGIP, IGLON5, IGSF10, IGSF11, IGSF8, IGSF9, IHH, IL11, IL11RA, IL12RB1, IL12RB2, IL13RA1, IL15RA, IL17B, IL17D, IL17RA, IL17RC, IL17RE, IL18BP, IL18R1, IL18RAP, IL1R1, IL1R2, IL1RAP, IL1RN, IL20RA, IL23A, IL24, IL2RB, IL32, IL33R, IL34, IL3RA, IL40, IL4I1, IL4R, IL6, IL6R, IL6ST, IL7, IL7R, ILDR1, INHA, INHBA, INHBB, INHBE, INPP5A, INS-IGF2, INSL3, INTS3, IPO11, IPO9, IRAK3, ISLR, ISLR2, ISM1, ITGA4, ITGA9, ITGAL, ITGAX, ITGB1, ITGB2, ITGB3, ITGB7, ITGBL1, ITIH2, ITIH3, ITIH4, ITIH5, ITLN1, ITLN2, IZUMO4, JAML, JCHAIN, JMJD8, KANSL2, KANTR, KAZALD1, KCNIP3, KCNK7, KCNN4, KCP, KDM1A, KDM3B, KDSR, KIFC2, KIRREL2, KISS1, KLHL11, KLHL22, KLK1, KLK10, KLK11, KLK12, KLK13, KLK15, KLK3, KLK4, KLK5, KLK6, KLK7, KLK8, KLKB1, KMT5A, KNDC1, KRABD2, KREMEN2, L1CAM, L3MBTL2, LACTB, LAG3, LAMA1, LAMA2, LAMA3, LAMA4, LAMA5, LAMB1, LAMB2, LAMB3, LAMB4, LAMC1, LAMC2, LAMC3, LAMP3, LARGE2, LAT, LAT2, LCAT, LCN10, LCN12, LCN15, LCN2, LCN6, LCORL, LDLR, LDLRAD2, LEAP2, LEFTY1, LEFTY2, LEP, LFNG, LGALS3BP, LGI1, LGI3, LGI4, LGMN, LGR4, LHB, LIF, LIFR, LILRA2, LILRB3, LIME1, LINGO1, LIPA, LIPF, LIPG, LIPH, LMAN2, LNX1, LOX, LOXL1, LOXL2, LOXL3, LOXL4, LPA, LPL, LPO, LRCH3, LRCOL1, LRFN4, LRG1, LRP1, LRP11, LRP2, LRP4, LRPAP1, LRRC17, LRRC32, LRRC4B, LRRC70, LRRN3, LRRTM1, LSR, LST1, LTBP1, LTBP2, LTBP3, LTBP4, LTBR, LTF, LTK, LUM, LUZP2, LVRN, LY6E, LY6G5B, LY6G6D, LY6H, LY6K, LY86, LY96, LYNX1, LYPD1, LYPD2, LYPD6, LYPD6B, LYZ, M6PR, MAD1L1, MAG, MAGT1, MALSU1, MAMDC2, MAN2B1, MAN2B2, MANBA, MANEAL, MANF, MANSC1, MASP1, MASP2, MATN2, MATN3, MATN4, MATR3, MAU2, MAZ, MBD6, MBL2, MBNL1, MCEE, MCF2L, MDFIC, MDGA1, MDK, MED20, MEGF6, MEI1, MEIS1, MEIS3, MELTF, MESD, MEST, MET, METRN, METRNL, METTL17, METTL24, METTL9, MEX3C, MFAP2, MFAP3, MFAP3L, MFAP4, MFAP5, MFGE8, MFNG, MGA, MGAT3, MGAT4A, MGAT4B, MGP, MGST2, MIA, MIA3, MICOS10-NBL1, MICOS13, MICU1, MIER1, MINPP1, MISO1, MLEC, MLXIP, MLXIPL, MMP1, MMP10, MMP11, MMP12, MMP13, MMP14, MMP17, MMP19, MMP2, MMP25, MMP28, MMP3, MMP7, MMP9, MMRN1, MMRN2, MOXD1, MPIG6B, MPO, MPPED1, MPZL1, MR1, MRPL2, MRPL21, MRPL22, MRPL24, MRPL27, MRPL32, MRPL34, MRPL35, MRPL52, MRPL55, MRPS14, MRPS22, MRPS28, MS4A14, MSH3, MSLN, MSMB, MSRA, MSRB2, MSRB3, MST1, MT1G, MTHFD2, MTMR14, MTX2, MUC1, MUC13, MUC20, MUC3A, MUC5AC, MUC5B, MUC6, MUC7, MUCL1, MXRA5, MXRA7, MYDGF, MYG1, MYL1, MYOC, MZB1, N4BP2L2, NAA38, NAAA, NAGA, NAGS, NAPSA, NAXE, NBL1, NBPF26, NCAM1, NCBP2AS2, NCSTN, NDNF, NDUFB5, NDUFS8, NDUFV1, NECAB3, NECTIN1, NELL2, NENF, NFASC, NFE2L1, NFE2L3, NGEF, NGF, NGRN, NICOL1, NID1, NID2, NKG7, NLGN3, NMB, NME1, NME1-NME2, NME3, NMU, NOG, NOMO3, NOTCH3, NOTUM, NPC2, NPHS1, NPNT, NPPA, NPPC, NPTX1, NPTX2, NPTXR, NPW, NPY, NQO2, NRCAM, NRG1, NRP1, NRP2, NRTN, NRXN1, NRXN2, NT5C3A, NT5DC3, NT5E, NTF3, NTF4, NTM, NTN1, NTN4, NTNG1, NTNG2, NTS, NUCB1, NUCB2, NUDT19, NUP155, NUP214, NUP85, NXPE3, NXPH3, NXPH4, OAF, OCLN, ODAM, OGN, OIT3, OLFM1, OLFM2, OLFM4, OLFML1, OLFML2A, OLFML2B, OLFML3, OMD, OMG, OPRPN, ORAI1, ORM1, ORM2, ORMDL2, OS9, OSCAR, OSM, OSMR, OVCH1, OVCH2, OVGP1, OXCT1, OXNAD1, OXT, P3H1, P3H2, P3H3, P3H4, P4HA1, P4HA2, P4HA3, P4HB, PAEP, PAM, PAMR1, PAPLN, PARP15, PARVB, PATL2, PCCB, PCDH1, PCDH12, PCDH15, PCF11, PCOLCE, PCOLCE2, PCSK1N, PCSK2, PCSK5, PCSK9, PCYOX1, PCYOX1L, PDE11A, PDE2A, PDE7A, PDF, PDGFA, PDGFB, PDGFC, PDGFD, PDGFRA, PDGFRB, PDGFRL, PDHA1, PDIA2, PDIA3, PDIA4, PDIA5, PDIA6, PDILT, PDZD8, PDZRN4, PEAR1, PEBP4, PECAM1, PENK, PET117, PF4, PFKP, PFN1, PGA3, PGA4, PGA5, PGAM5, PGAP3, PGC, PGF, PGLYRP1, PGLYRP3, PGLYRP4, PHACTR1, PHB1, PI15, PI3, PIANP, PIGK, PIGL, PIGT, PIK3AP1, PIK3IP1, PILRA, PILRB, PINLYP, PIP, PIWIL4, PKDCC, PLA1A, PLA2G10, PLA2G12A, PLA2G12B, PLA2G15, PLA2G1B, PLA2G2A, PLA2G2C, PLA2G2D, PLA2G3, PLA2G5, PLA2G7, PLA2R1, PLAC1, PLAC9, PLAT, PLAU, PLAUR, PLBD1, PLBD2, PLGLB1, PLGLB2, PLOD1, PLOD2, PLOD3, PLTP, PLXNA4, PLXNB2, PM20D1, PMEPA1, PNLIP, PNLIPRP1, PNOC, PNP, PNPLA4, PODNL1, POFUT1, POFUT2, POFUT4, POGLUT1, POGLUT2, POGLUT3, POMC, POMGNT2, PON2, PON3, POSTN, PPBP, PPIB, PPIC, PPOX, PPP1CA, PPT1, PPT2, PPY, PRAC2, PRADC1, PRAP1, PRCD, PRCP, PRDX4, PRELP, PRF1, PRG4, PRH2, PRKAG1, PRKCSH, PRKD1, PRLR, PRNP, PROC, PROK1, PROK2, PROM1, PROS1, PROZ, PRR4, PRRG2, PRRT3, PRRT4, PRSS1, PRSS12, PRSS16, PRSS2, PRSS21, PRSS22, PRSS23, PRSS27, PRSS3, PRSS33, PRSS36, PRSS50, PRSS53, PRSS57, PRSS8, PRTN3, PSAP, PSAPL1, PSMD1, PTGDS, PTGIR, PTGS1, PTGS2, PTHLH, PTK7, PTN, PTPRA, PTPRB, PTPRC, PTPRCAP, PTPRD, PTPRE, PTPRF, PTPRJ, PTPRO, PTPRS, PTTG1IP, PTX3, PVR, PXDN, PXYLP1, PYY, PZP, QPCT, QPRT, QSOX1, QTMAN, RAB26, RAB36, RAB9B, RAET1E, RAET1G, RAMP2, RAPGEF5, RARRES1, RARRES2, RASA2, RASGEF1B, RASSF3, RBM3, RBP4, RCN1, RCN2, RCN3, RCOR1, RDH11, RDH12, RDH13, RDH5, REG1A, REG1B, REG3A, REG3G, REG4, RELN, RELT, REN, REPIN1, REPS2, RET, RETN, RETSAT, RGCC, RGL4, RGMA, RGMB, RHOQ, RIC3, RIDA, RMDN1, RNASE1, RNASE2, RNASE3, RNASE4, RNASE6, RNASE7, RNASEH1, RNASET2, RNF146, RNF150, RNF220, RNF34, RNLS, RNPEP, ROR1, RPLP2, RPN2, RS1, RSF1, RSPO1, RSPO2, RSPO3, RSPO4, RSPRY1, RTBDN, RTF1, RTN4RL2, SAA1, SAA2, SAA4, SAMD11, SAP30, SAR1A, SARAF, SARM1, SATB1, SAXO2, SBSN, SBSPON, SCARF1, SCG2, SCG3, SCG5, SCGB1A1, SCGB1D2, SCGB2A1, SCGB2A2, SCGB3A1, SCGB3A2, SCN1B, SCN3B, SCPEP1, SCRG1, SCT, SCUBE1, SCUBE2, SDC1, SDF2, SDF2L1, SDF4, SDHAF4, SDHB, SDHD, SEC22C, SECISBP2, SECTM1, SEL1L, SELENOF, SELENOM, SELENON, SELENOO, SELENOP, SEMA3A, SEMA3B, SEMA3C, SEMA3E, SEMA3F, SEMA3G, SEMA4A, SEMA4B, SEMA4C, SEMA4D, SEMA4F, SEMA4G, SEMA5A, SEMA6A, SEMA6C, SEMA6D, SEMG1, SEPTIN9, SERPINA1, SERPINA11, SERPINA3, SERPINA5, SERPINB2, SERPIND1, SERPINE1, SERPINE2, SERPINF1, SERPINF2, SERPING1, SERPINH1, SERPINI1, SERPINI2, SEZ6L2, SFRP1, SFRP2, SFRP4, SFRP5, SFTA2, SFTPA1, SFTPA2, SFTPB, SFTPD, SFXN5, SGCA, SGSH, SH3RF3, SHE, SHH, SHKBP1, SIAE, SIDT2, SIGLEC10, SIGLEC7, SIGMAR1, SIL1, SIRPB1, SLAMF7, SLC10A3, SLC15A3, SLC25A25, SLC2A5, SLC39A10, SLC39A14, SLC39A4, SLC39A5, SLC3A1, SLC4A5, SLC51A, SLC52A2, SLC5A6, SLC8A1, SLC9A6, SLCO1A2, SLIT1, SLIT2, SLIT3, SLPI, SLTM, SLURP1, SMARCA2, SMG6, SMIM31, SMIM7, SMOC1, SMOC2, SMPDL3B, SNED1, SNTB1, SNTB2, SNX14, SOD3, SOSTDC1, SOWAHA, SPACA3, SPARC, SPARCL1, SPATA20, SPINK1, SPINK2, SPINK4, SPINK5, SPINK7, SPINT1, SPINT2, SPOCK1, SPOCK2, SPON1, SPON2, SPP1, SPRING1, SPX, SRGN, SRL, SRP14, SRPX, SRPX2, SSC4D, SSC5D, SSR2, SST, ST3GAL1, ST3GAL4, ST6GAL1, ST6GALNAC2, ST6GALNAC5, ST6GALNAC6, ST8SIA4, ST8SIA6, STARD7, STATH, STC1, STC2, STMND1, STMP1, STOML2, STOX2, SULF1, SULF2, SUMF1, SUMF2, SUSD1, SVEP1, SWSAP1, SYAP1, SYCN, TAC1, TAC3, TAFA5, TAGLN2, TAPBP, TAPBPL, TBL2, TCF12, TCN1, TCN2, TCTN1, TCTN3, TDP2, TEDC1, TEK, TENT5B, TEX101, TEX264, TF, TFAM, TFF1, TFF2, TFF3, TFPI, TFPI2, TG, TGFB1, TGFB2, TGFB3, TGFBI, TGFBR1, TGFBR3, THBS1, THBS2, THBS3, THBS4, THOC3, THSD4, THY1, TIE1, TIMMDC1, TIMP1, TIMP2, TIMP3, TIMP4, TINAGL1, TINF2, TLCD3A, TLR1, TLR3, TM2D2, TM2D3, TM7SF3, TMED1, TMED2, TMED3, TMED4, TMED5, TMED7, TMED7-TICAM2, TMEM108, TMEM116, TMEM119, TMEM168, TMEM178A, TMEM179, TMEM205, TMEM25, TMEM38B, TMEM44, TMEM52, TMEM59, TMEM67, TMEM87A, TMIGD1, TMT1B, TMUB1, TMX2, TNC, TNFAIP6, TNFRSF11A, TNFRSF11B, TNFRSF12A, TNFRSF14, TNFRSF18, TNFRSF1A, TNFRSF1B, TNFRSF25, TNFRSF6B, TNFSF11, TNFSF12, TNFSF12-TNFSF13, TNFSF15, TNXB, TOGARAM1, TOMM7, TOR1A, TOR1B, TOR3A, TPD52, TPO, TPP1, TPSAB1, TPSB2, TPSD1, TPST1, TPST2, TRABD2A, TRABD2B, TREM1, TREM2, TRIM24, TRIM28, TRIO, TRNP1, TSC22D4, TSHR, TSKU, TSLP, TSPAN3, TSPAN31, TTLL11, TTR, TWSG1, TXNDC12, TXNDC15, TXNDC5, TXNRD2, TYRP1, UBAC2, UBAP2, UBXN8, UCN2, UCN3, UGT1A10, UGT2B7, UGT8, ULBP3, UMOD, UNC5C, UPK3B, UQCC6, USP11, USP14, UTP4, UTY, UXS1, VASH1, VCAN, VEGFA, VEGFB, VEGFC, VEGFD, VGF, VIP, VIPR2, VIT, VKORC1, VLDLR, VMA12, VMO1, VNN1, VNN2, VOPP1, VPREB3, VPS37B, VSIG1, VSTM1, VSTM2L, VSTM4, VTN, VWA1, VWA2, VWA5B2, VWA7, VWCE, VWDE, VWF, WDR81, WDR90, WFDC1, WFDC2, WFDC3, WFDC5, WHRN, WIF1, WNK1, WNT11, WNT2, WNT3, WNT3A, WNT5A, WNT5B, WNT6, WNT7B, WNT9A, WSB1, WSCD2, XCL2, XPNPEP2, XXYLT1, XYLT1, XYLT2, ZFYVE21, ZG16, ZG16B, ZNF207, ZNF34, ZNF433, ZNF438, ZNF488, ZNF511, ZNF570, ZNF98

Column: JCSM-11-947-s009.xlsx-Table_S1-Supplementary_Table_1_Cachectic_soluble_factors_selected_in_tumor_and_normal_tissues_samples
Caption: blood screening by a multiplex array platform in pancreatic cachectic patients16 (Supporting Information, Table **S1**)  Table S1. Cachectic soluble factors genes selected in tumor and normal tissues samples. Table S2. The Cancer Genome Atlas (TCGA) and The Genotype‐Tissue Expression (GTEx) samples used for gene expression analyses. Table S3. Number (n) and porcentage (%) of dysregulated secretome genes in 12 cancer types. Table S4. Upregulated secretome genes in each tumor type (TCGA) matched with the normal tissues (TCGA and GTEx). Table S5. Downregulated secretome genes in each tumor type compared with the corresponding matched normal tissues ( TCGA and GTEx ). Table S6. Upregulated secretome genes (Log2 Fold‐Change) common in pancreatic adenocarcinomas and other tumor types. Table S7. Secretome genes exclusively upregulated in a single cancer type. Table S8. Top‐ranked Kyoto Encyclopedia of Genes and Genomes pathways associated with upregulated secretome genes detected exclusively in pancreatic adenocarcinoma Table S9. Secretome genes downregulated exclusively in a single cancer type. Table S10. Top‐ranked combined scores for Kyoto Encyclopedia of Genes and Genomes pathways categories associated with upregulated secretome genes specifically in acute myeloid leukemia. Table S11. Top‐ranked combined scores for Kyoto Encyclopedia of Genes and Genomes pathways categories associated with exclusive downregulated secretome genes in acute myeloid leukemia. Table S12. The expression of cachectic‐inducing factors based on The Cancer Genome Atlas (TCGA) tumor samples predicts poor overall survival. Table S13. Differentially expressed genes (DEGs) among the list of 25 factors, which have higher relevance in predicting worse survival  Click here for additional data file
Genes (25): CCL2, CD40LG, CSF1, CSF2, CSF3, CXCL12, CXCL8, FGF2, HGF, IFNG, IL10, IL15, IL17A, IL1B, IL4, IL6, LEP, LIF, MMP13, PDGFB, TGFA, TNF, TNFSF10, TNFSF11, VEGFA

Column: JCSM-11-947-s009.xlsx-Table_S4-Unnamed_1
Genes (1260): A2M, ABCG1, ABHD14A, ABHD15, ABI3BP, ACAN, ACE, ACHE, ACP5, ACP6, ACVR1, ACVRL1, ACYP1, ADA2, ADAM10, ADAM12, ADAM15, ADAM17, ADAM22, ADAM28, ADAM8, ADAM9, ADAMDEC1, ADAMTS12, ADAMTS14, ADAMTS2, ADAMTS7, ADAMTS9, ADAMTSL1, ADAMTSL2, ADAMTSL4, ADAMTSL5, ADGRB2, ADGRE5, ADGRF1, ADGRG1, ADGRG6, ADI1, ADM, ADPRS, AEBP1, AGA, AGK, AGPS, AGR2, AGR3, AGRN, AGT, AGTRAP, AHCYL2, AIG1, AK4, AKR1C1, ALDH9A1, ALDOA, ALG1, ALKBH1, ALKBH5, ANG, ANGPT2, ANGPTL2, ANK1, ANO7, ANOS1, ANTXR1, AOAH, AOC1, AOC3, APBB1, APCDD1, APCS, APLP2, APOC1, APOC2, APOD, APOE, APOL1, APOL3, ARCN1, ARHGAP45, ARHGAP6, ARSB, ARSI, ASAH1, ASPN, ATG5, ATMIN, ATP5PB, ATP6AP1, ATP6AP2, AXIN2, B2M, B3GALNT1, B3GALT4, B3GALT5, B3GALT6, B3GAT3, B3GLCT, B3GNT3, B3GNT6, B3GNT7, B3GNT8, B3GNT9, B4GALNT1, B4GALNT3, B4GALT4, B4GALT5, BACE2, BCAP29, BCAR1, BGN, BLVRB, BMP1, BMP2, BMP4, BMP7, BOC, BPI, BPIFB1, BSG, BST1, BTN2A2, BTN3A1, BTN3A2, BTN3A3, C11orf24, C19orf47, C1GALT1, C1QA, C1QB, C1QC, C1QTNF1, C1QTNF12, C1QTNF3, C1QTNF5, C1QTNF7, C1R, C1S, C1orf198, C1orf54, C2, C3, C4A, C4B, C4BPA, C4BPB, C5orf46, CA11, CA9, CABLES1, CACNA2D1, CACNA2D4, CALCRL, CALR, CALU, CAMK2D, CARM1, CBLN3, CCDC3, CCDC80, CCDC88B, CCK, CCL11, CCL13, CCL15, CCL17, CCL18, CCL19, CCL2, CCL20, CCL21, CCL22, CCL24, CCL26, CCL28, CCL3, CCL3L3, CCL4, CCL4L2, CCL5, CCN1, CCN2, CCN4, CD14, CD164, CD1E, CD2, CD200, CD22, CD276, CD300A, CD300LF, CD3D, CD4, CD40, CD48, CD5, CD55, CD59, CD6, CD68, CD7, CD79A, CD86, CD8A, CD8B, CD99, CDC23, CDC45, CDCP1, CDH1, CDH11, CDH13, CDH17, CDH5, CDHR5, CDKN2A, CDON, CEACAM5, CEACAM7, CEMIP, CEP89, CERCAM, CES1, CFB, CFDP1, CFH, CFI, CFP, CGB5, CGB8, CGREF1, CHEK2, CHGB, CHI3L1, CHI3L2, CHIT1, CHN1, CHPF, CHPF2, CHRDL2, CHRNA5, CHST1, CHST10, CHST11, CHST4, CHSY1, CHSY3, CHTF8, CIAO2A, CILP, CILP2, CKLF, CKMT1A, CKMT1B, CLCF1, CLDN15, CLDN7, CLDND1, CLEC11A, CLEC16A, CLEC2B, CLEC3B, CLN5, CLSTN3, CMPK1, CNOT9, CNPY2, CNPY4, CNTN1, COL10A1, COL11A1, COL12A1, COL14A1, COL15A1, COL16A1, COL18A1, COL1A1, COL1A2, COL22A1, COL3A1, COL4A1, COL4A2, COL4A5, COL5A1, COL5A2, COL5A3, COL6A1, COL6A2, COL6A3, COL7A1, COL8A1, COL8A2, COL9A2, COLEC11, COLGALT1, COMP, COPS6, COQ6, CP, CPA3, CPE, CPM, CPQ, CPVL, CPXM1, CPXM2, CPZ, CREG1, CREG2, CRELD1, CRISP3, CRISPLD2, CRP, CRTAC1, CRTAP, CSF1, CSF1R, CSF2, CSF2RA, CSGALNACT1, CST1, CST2, CST3, CST4, CST6, CST7, CTBS, CTHRC1, CTLA4, CTSA, CTSB, CTSC, CTSD, CTSE, CTSF, CTSH, CTSK, CTSL, CTSO, CTSS, CTSV, CTSW, CTSZ, CUTA, CX3CL1, CXADR, CXCL1, CXCL10, CXCL13, CXCL14, CXCL17, CXCL3, CXCL5, CXCL6, CXCL8, CXCL9, CYB5D2, CYP2C18, CYP2C9, CYP2J2, CYP2S1, DAG1, DAZAP2, DBNL, DCN, DDR1, DDR2, DDX28, DEAF1, DHRS7, DHRS9, DHX29, DHX30, DHX8, DIO2, DIPK2A, DIPK2B, DIXDC1, DKK1, DKK2, DKK3, DLG4, DMBT1, DNAJB11, DNAJC25-GNG10, DNASE1L1, DNASE2, DPEP2, DPP7, DSE, DSG2, DUOX1, DYNLT3, EBI3, ECHDC1, ECM1, ECM2, EDEM2, EDIL3, EDN1, EFEMP1, EFEMP2, EFNA1, EFNA2, EFNA4, EGFL6, EGFL7, EGFLAM, EHBP1, EHF, EHMT1, EHMT2, EIF2AK1, EMC1, EMC10, EMCN, EMILIN1, EMILIN2, ENTPD5, ENTPD8, EPCAM, EPDR1, EPHA3, EPHA4, EPHB2, EPHB4, EPS15, EPS8L1, EPYC, ERAP1, ERAP2, ERBB3, ERLIN1, ERN2, ERO1A, ERP29, ERP44, ERV3-1, ESM1, F10, F12, F2R, F2RL3, F5, FABP6, FAM131A, FAM171B, FAM177A1, FAM180A, FAM20A, FAM20C, FAM78A, FAP, FAS, FAT1, FBLN1, FBLN2, FBLN7, FBN1, FCGBP, FCGR3A, FCGRT, FCMR, FCN1, FDCSP, FGA, FGB, FGF19, FGF7, FGFBP1, FGG, FGL2, FHL1, FHOD3, FIBIN, FJX1, FKBP10, FKBP2, FKBP7, FKBP9, FLT1, FLT4, FMOD, FN1, FNDC1, FOLR2, FPGS, FRZB, FST, FSTL1, FSTL3, FUCA1, FUCA2, FXYD3, GABRD, GABRP, GAL3ST1, GALC, GALNS, GALNT10, GALNT12, GALNT6, GANAB, GAS6, GATD1, GBA1, GBGT1, GC, GDF11, GFOD2, GFPT2, GGH, GGT1, GGT5, GHDC, GLA, GLB1, GLB1L, GLCE, GLG1, GLIPR1, GLIS3, GLMP, GLUD1, GM2A, GNAS, GNLY, GNPTG, GNS, GOLM1, GOT2, GPC6, GPD2, GPNMB, GPX4, GPX7, GREM1, GRN, GRP, GSDME, GSN, GTPBP10, GUSB, GXYLT2, GZMA, GZMB, GZMH, GZMK, GZMM, H6PD, HABP2, HACL2, HAPLN3, HARS2, HCCS, HEATR5A, HEPH, HEXA, HEXB, HGF, HHLA2, HIBADH, HIPK1, HLA-A, HLA-C, HLA-DOA, HLA-DPA1, HLA-DQA1, HLA-DQB1, HLA-DQB2, HMCN1, HMGCL, HPSE, HS2ST1, HS3ST1, HS6ST1, HSD17B11, HSPA13, HSPA5, HSPG2, HTATIP2, HTRA1, HTRA3, HYAL1, HYAL2, ICAM1, ICAM2, ID1, IDS, IER3IP1, IFI27L2, IFI30, IFNAR1, IFNGR1, IGF2, IGFBP3, IGFBP4, IGFBP5, IGFBP6, IGFBP7, IGFL2, IGSF8, IGSF9, IHH, IL11, IL12RB1, IL13RA1, IL15RA, IL17RA, IL17RE, IL18BP, IL18R1, IL1R1, IL1R2, IL1RAP, IL1RN, IL20RA, IL23A, IL2RB, IL34, IL3RA, IL4I1, IL4R, IL6, IL6ST, IL7, IL7R, ILDR1, INHBA, INHBB, INPP5A, IPO11, IPO9, IRAK3, ISLR, ISLR2, ISM1, ITGA4, ITGA9, ITGAL, ITGAX, ITGB1, ITGB2, ITGB3, ITGB7, ITGBL1, ITIH2, ITIH3, ITIH5, JAML, JCHAIN, JMJD8, KANSL2, KAZALD1, KCNN4, KCP, KDM1A, KDM3B, KDSR, KLK10, KLK11, KLK6, KLK7, KLK8, L1CAM, L3MBTL2, LACTB, LAG3, LAMA2, LAMA3, LAMA4, LAMA5, LAMB1, LAMB2, LAMB3, LAMC1, LAMC2, LAMP3, LAT, LAT2, LCN2, LCORL, LDLR, LDLRAD2, LGALS3BP, LGMN, LIF, LILRA2, LILRB3, LIME1, LIPA, LIPG, LIPH, LMAN2, LOX, LOXL1, LOXL2, LOXL3, LOXL4, LPL, LRCH3, LRFN4, LRP1, LRP11, LRPAP1, LRRC17, LRRC32, LSR, LST1, LTBP1, LTBP2, LTBP3, LTBP4, LTBR, LTF, LUM, LY6E, LY6H, LY86, LY96, LYNX1, LYPD1, LYPD6B, LYZ, M6PR, MAD1L1, MAGT1, MALSU1, MAN2B1, MAN2B2, MANBA, MANEAL, MANSC1, MATN2, MATN3, MATR3, MAZ, MBNL1, MDFIC, MDGA1, MDK, MED20, MEGF6, MEI1, MEIS3, MELTF, MESD, MEST, MET, METRNL, METTL9, MEX3C, MFAP2, MFAP3, MFAP4, MFAP5, MFGE8, MFNG, MGAT3, MGAT4B, MGP, MGST2, MIA, MICOS10-NBL1, MICOS13, MICU1, MIER1, MINPP1, MMP1, MMP10, MMP11, MMP12, MMP14, MMP17, MMP19, MMP2, MMP28, MMP3, MMP7, MMP9, MMRN1, MMRN2, MOXD1, MPZL1, MR1, MRPL21, MRPL22, MRPL24, MRPL27, MRPL34, MRPL35, MRPL52, MRPL55, MRPS14, MRPS28, MSH3, MSLN, MSMB, MSRB2, MSRB3, MTMR14, MTX2, MUC1, MUC13, MUC20, MUC3A, MUC5AC, MUC5B, MXRA5, MXRA7, MYG1, MZB1, NAA38, NAAA, NAGA, NAGS, NAXE, NBL1, NCBP2AS2, NCSTN, NDNF, NDUFB5, NDUFS8, NENF, NFE2L1, NFE2L3, NGEF, NGRN, NICOL1, NID1, NID2, NKG7, NMB, NME1, NME1-NME2, NMU, NOTCH3, NPC2, NPNT, NPTX1, NRP1, NRP2, NRXN2, NT5C3A, NT5E, NTF4, NTM, NUCB1, NUDT19, NUP155, NUP214, NUP85, NXPE3, NXPH3, ODAM, OGN, OLFM2, OLFM4, OLFML1, OLFML2A, OLFML2B, OLFML3, OMD, ORAI1, ORMDL2, OS9, OSCAR, OSM, OSMR, OXCT1, OXNAD1, P3H1, P3H2, P3H3, P3H4, P4HA1, P4HA3, PAM, PAMR1, PAPLN, PARVB, PCCB, PCDH1, PCDH12, PCOLCE, PCOLCE2, PCSK2, PCSK5, PCYOX1, PCYOX1L, PDGFB, PDGFC, PDGFRA, PDGFRB, PDGFRL, PDIA3, PDIA4, PDZD8, PECAM1, PET117, PF4, PFKP, PFN1, PGAM5, PGAP3, PGF, PHB1, PI15, PI3, PIGK, PIGT, PIK3AP1, PIK3IP1, PILRA, PINLYP, PKDCC, PLA1A, PLA2G10, PLA2G15, PLA2G2A, PLA2G5, PLA2G7, PLA2R1, PLAC9, PLAT, PLAU, PLAUR, PLBD1, PLBD2, PLOD1, PLOD2, PLOD3, PLXNB2, PMEPA1, PNOC, PNP, PODNL1, POFUT1, POFUT4, POGLUT2, POGLUT3, PON2, POSTN, PPIB, PPIC, PPP1CA, PPT1, PPY, PRAP1, PRCP, PRELP, PRF1, PRG4, PRKAG1, PRKCSH, PRNP, PROC, PROM1, PROS1, PRRG2, PRSS21, PRSS22, PRSS23, PRSS36, PRSS8, PSAP, PSMD1, PTGDS, PTGIR, PTGS1, PTGS2, PTHLH, PTK7, PTN, PTPRA, PTPRB, PTPRC, PTPRCAP, PTPRE, PTPRF, PTPRJ, PTPRO, PTTG1IP, PVR, PXDN, QPCT, QSOX1, QTMAN, RAB36, RAMP2, RARRES1, RASA2, RASGEF1B, RASSF3, RBP4, RCN1, RCN2, RCN3, RCOR1, RDH11, RDH13, RDH5, RELT, RETN, RETSAT, RGCC, RHOQ, RMDN1, RNASE2, RNASE4, RNASE6, RNASEH1, RNASET2, RNF146, RNF220, RNF34, RNLS, RNPEP, RPLP2, RPN2, RSF1, RSPRY1, RTF1, SAA1, SAA2, SAMD11, SAP30, SAR1A, SCG2, SCGB2A1, SCPEP1, SCT, SDC1, SDF2, SDF4, SDHAF4, SDHB, SDHD, SECTM1, SELENOF, SELENON, SELENOP, SEMA3A, SEMA3C, SEMA3F, SEMA3G, SEMA4A, SEMA4B, SEMA4C, SEMA4D, SEMA4F, SEMA5A, SEPTIN9, SERPINA1, SERPINB2, SERPINE1, SERPINE2, SERPINF1, SERPING1, SERPINH1, SEZ6L2, SFRP1, SFRP2, SFRP4, SFTA2, SFXN5, SGCA, SH3RF3, SHH, SHKBP1, SIAE, SIGLEC10, SIGLEC7, SIRPB1, SLAMF7, SLC10A3, SLC15A3, SLC2A5, SLC39A10, SLC39A4, SLC52A2, SLC8A1, SLC9A6, SLIT2, SLIT3, SLPI, SLTM, SMARCA2, SMG6, SMIM7, SMOC2, SNTB2, SNX14, SPARC, SPARCL1, SPINK4, SPINK5, SPINT1, SPINT2, SPOCK1, SPOCK2, SPON1, SPON2, SPP1, SPRING1, SRGN, SRP14, SRPX2, SSC5D, ST3GAL1, ST3GAL4, ST6GAL1, ST6GALNAC5, ST8SIA4, STARD7, STC1, STMP1, STOML2, SULF1, SULF2, SUMF1, SUMF2, SUSD1, SWSAP1, SYAP1, TAFA5, TAGLN2, TAPBP, TAPBPL, TCF12, TCN1, TCN2, TCTN1, TCTN3, TDP2, TEDC1, TEK, TEX264, TFAM, TFF1, TFF2, TFF3, TFPI, TFPI2, TGFB1, TGFB2, TGFB3, TGFBI, TGFBR1, THBS1, THBS2, THBS4, THOC3, THSD4, THY1, TIE1, TIMMDC1, TIMP1, TIMP2, TIMP3, TINAGL1, TINF2, TLCD3A, TLR3, TM2D2, TM2D3, TMED1, TMED4, TMED5, TMED7, TMEM119, TMEM168, TMEM205, TMEM38B, TMEM44, TMEM59, TMEM87A, TMT1B, TMX2, TNC, TNFAIP6, TNFRSF11A, TNFRSF11B, TNFRSF12A, TNFRSF14, TNFRSF18, TNFRSF1A, TNFRSF1B, TNFRSF25, TNFRSF6B, TNFSF11, TNFSF12, TNFSF12-TNFSF13, TNXB, TOR1A, TOR1B, TOR3A, TPD52, TPP1, TPSAB1, TPSB2, TPST1, TRABD2A, TREM1, TREM2, TRIM28, TRIO, TRNP1, TSC22D4, TSKU, TSPAN3, TSPAN31, TWSG1, TXNDC12, TXNDC15, UBAC2, UCN3, UGT1A10, UGT8, UPK3B, USP11, USP14, UTP4, UXS1, VASH1, VCAN, VEGFB, VEGFC, VKORC1, VMA12, VMO1, VNN1, VNN2, VOPP1, VPS37B, VSIG1, VSTM2L, VSTM4, VWA1, VWA2, VWA7, VWF, WDR81, WFDC1, WFDC2, WFDC3, WNK1, WNT2, WNT5A, WNT5B, WNT7B, XXYLT1, XYLT1, XYLT2, ZFYVE21, ZG16B, ZNF207, ZNF438, ZNF511
